Source: Rummagene, which extracts columns of genes from supplementary tables. Genes are given as human symbols even where the study used another organism, and not in the table's order.

Genes (5): CD14 CD34 NT5E PTPRC THY1
Column: 13287_2026_5149_MOESM1_ESM.docx-1-Antibody

Genes (14): BTG1 BUB1 BUB1B CCNA2 CCNB1 CCNB2 CDK1 CDKN1A CSF1 GAPDH MAD2L1 NGF TP53I11 TTK
Column: 13287_2026_5149_MOESM1_ESM.docx-2-Gene

Genes (712): A2M ABCA13 ABHD12 ABI3BP ABLIM3 ABRACL ACKR3 ACOT11 ACOT7 ACP5 ADAM33 ADAMTS10 ADAMTS12 ADAMTS5 ADAMTS6 ADGRE5 ADGRL2 ADM2 ADRA1D ADRA2C AEBP1 AFAP1L1 AGFG2 ALCAM ALDH3B1 ALDH4A1 ALK ALS2CL AMDHD2 AMPD3 AMT ANKH ANKRD1 ANLN ANO10 ANPEP APBA1 APBB1IP APH1B APLN APOBEC3B ARC ARHGEF10L ARRDC3 ARSJ ARVCF ASAH1 ASB14 ASNS ASPHD1 ASPM ASXL3 ATAD2 ATAD5 ATP13A3 ATP2B4 ATP6V0B ATP6V0E1 ATP6V1B2 ATXN1 B3GAT3 B4GALNT1 BAIAP2L2 BAMBI BCL3 BEX1 BIRC3 BLM BMP4 BNC1 BRCA1 BRCA2 BRI3 BTC BUB1 BUB1B C19orf38 C3 C3orf52 C9orf72 CA12 CABLES1 CAMK2N1 CARD16 CASS4 CATSPER1 CCBE1 CCDC150 CCDC18 CCDC180 CCDC190 CCDC78 CCDC80 CCDC9B CCNA2 CCNB1 CCND1 CCND2 CCNE2 CD276 CD36 CD47 CD59 CDC25A CDC25C CDC45 CDC6 CDCA2 CDCA3 CDCA8 CDIP1 CDK1 CDKN3 CDT1 CEMIP CEMP1 CENPE CENPF CENPI CENPK CENPQ CENPW CEP55 CHAF1A CHPT1 CHST3 CHST7 CIMAP3 CIP2A CKAP2 CKAP2L CKB CKMT2 CKS1B CKS2 CLIP2 CLMB CLMN CLMP CLN3 CLN6 CLSPN COL16A1 COL1A1 COL27A1 COL5A1 COL5A2 COL5A3 COL6A6 COL8A2 COLEC12 COPRS CPT1B CRYAB CSTB CTSS CTXN1 CXCL16 CYLD CYSTM1 DACT3 DCBLD2 DCK DDIAS DDIT4 DENND2A DENND2D DENND3 DEPDC1 DEPDC1B DGAT2 DHFR DIAPH3 DIRAS1 DLGAP5 DMC1 DMD DNAAF8 DNAJC6 DNM1 DNMT3B DOCK4 DPP7 DPYSL3 DRC11 DTL DTNA DUSP23 DUSP3 DYNC1I1 DYRK3 DYSF EDIL3 EEPD1 EFHD1 EGR1 ELFN2 EMILIN2 EMP2 ENDOD1 ENO2 ENPEP EPB41L4B EPDR1 EPHB1 EPOR ERCC6L ERFE ESCO2 ESPL1 ETV7 EVA1C EVL EXO1 F2RL1 FABP3 FABP4 FAM110A FAM111B FAM117A FAM124A FAM167B FAM180A FANCD2 FANCE FANCI FAXC FBLN7 FBXL13 FCRLB FGD4 FGF5 FGFR3 FIBIN FIGNL1 FMO3 FNBP1L FOLR3 FOS FOSB FOSL1 FOXC2 FOXL1 FOXRED2 FSTL1 FUCA1 FYB1 FZD5 G0S2 GABRE GALE GALNT10 GALNT6 GAS2L3 GAS7 GATA6 GCNT4 GDF15 GINS1 GINS2 GK GLIPR1 GLIPR2 GLIS2 GLMP GLT8D2 GMNN GNPDA1 GPC4 GPNMB GPR137C GPR150 GPR3 GRAMD1B GRB14 GREB1 GSTO1 GTSE1 GXYLT2 HABP4 HACD1 HASPIN HDAC5 HDAC9 HES1 HIP1R HJURP HK1 HMGA1 HMGA2 HMMR HOGA1 HOXB5 HOXD4 HROB HSD17B14 HSPB2 HSPB8 ICAM1 ICAM2 IFI30 IFIT2 IFIT3 IL16 IL17RD IL17RE IL18BP IL20RA IL20RB IL22RA1 IL32 IL6R IL7R INAFM2 INKA2 INSRR IQGAP2 IRAG1 IRF2BPL ITGA1 ITGA3 ITGA7 ITIH4 ITPR3 JAM2 JUNB KCND2 KCNG1 KCNJ2 KCNK2 KCNQ5 KCTD20 KDM4B KDM5B KHK KIAA1755 KIF14 KIF17 KIF18A KIF18B KIF20A KIF20B KIF24 KIF26B KIF2C KIF4A KIF6 KITLG KLF2 KLF4 KLHL21 KNL1 KNSTRN KRT15 KRT8 KSR1 LACTB LAMA1 LAPTM5 LARGE1 LCAT LEPR LIPE LITAF LOC124901225 LOC124904395 LOC124904542 LOC124904789 LOC124905050 LOC124908044 LOXL2 LOXL4 LRP11 LRRC17 LRRC32 LSMEM1 LTBP1 LTBP2 LY6K LY96 LYN LYNX1 LYST M6PR MAB21L1 MAF MAFF MAGI1 MAMSTR MAOA MAP2K3 MAP3K5 MAP7D2 MAPK11 MAPK13 MAPK8IP3 MAPKAPK3 MARK1 MASTL MATN2 MCL1 MCM10 MCM2 MCM4 MCM7 MCM8 MCTP1 ME3 MELK METRN MEX3A MKI67 MLKL MLPH MME MMP1 MMP15 MMP17 MN1 MND1 MPC2 MROH1 MSANTD3 MT1G MTFR2 MTUS1 MXD4 MYBL1 MYLK MYO10 MYOT MYOZ2 NAV2 NCAPG NCAPG2 NCAPH NCEH1 NCF2 NCOA3 NECAB2 NEIL3 NEK10 NEK2 NEK7 NEMP1 NFASC NFIL3 NGF NHERF1 NIBAN1 NIM1K NISCH NNMT NPC1 NPC2 NREP NRROS NRXN2 NTM NUAK2 NUDT14 NUF2 NXPH4 NYAP1 OGT ORC1 ORC6 OSBPL6 OSTM1 OXCT1 PAFAH1B3 PASK PATJ PBK PDCD1LG2 PDE5A PDGFRL PDLIM5 PER2 PGAP4 PHACTR2 PHGDH PHYH PIMREG PIP4K2C PKDCC PKMYT1 PLA2G15 PLA2G6 PLAAT3 PLAT PLCG2 PLEKHB2 PLIN2 PLK1 PLPPR4 PNMA6A POC1A PODXL POLE2 POLQ POU2F2 PPARG PPARGC1A PPARGC1B PPM1E PPM1H PPP1R26 PRC1 PRIM1 PROX2 PRR15 PRR19 PRR7 PRRT2 PRSS53 PRXL2C PSAT1 PSEN2 PSG5 PSMC3IP PSPH PSRC1 PTGES PTPN13 PTTG1 PYCR1 RAB27B RAB30 RAC2 RACGAP1 RAD51AP1 RAD54L RADX RANGAP1 RAPGEF3 RAPGEF5 RBL1 RENBP RET RFC3 RFLNB RGMB RGS2 RGS4 RHBDF2 RHEBL1 RHOJ RHOQ RIMBP3 RND3 RNF175 ROBO3 RRAD RRM1 RRM2 RTKN2 RTL5 RUBCNL S100A3 SACK1D SAP25 SAP30 SBSN SEMA3B SEMA3C SEMA3F SEPTIN3 SERPINB9 SERPINI1 SERTAD2 SETBP1 SFRP1 SGCD SGO1 SGO2 SH2B2 SH2D5 SHCBP1 SHF SHROOM2 SHROOM3 SIPA1 SKA3 SLC17A9 SLC18B1 SLC28A3 SLC29A2 SLC35F4 SLC35F5 SLC40A1 SLC43A3 SLC4A7 SLC4A8 SLC66A1 SLC68A1 SLC6A15 SLC6A9 SLC7A8 SLC8A1 SMAD3 SMC2 SMIM29 SNTA1 SNX8 SOAT1 SOCS2 SOD2 SORCS2 SORL1 SORT1 SOX4 SPAG5 SPC24 SPCS3 SPINT1 SPOCD1 SPRY2 SPRY4 SPX STAB1 STAP2 STARD8 STBD1 STC1 STEAP1 STEAP1B STIL STK26 STMN1 STOM STRIP2 STS STX1B STX3 SVEP1 SYNGR1 SYPL1 SYPL2 SYT14 TAPBP TBX2 TCF7 TEDC2 TEX29 TFPI TGFBR3L THBD THBS1 THEM6 THY1 TIAM1 TIPE3 TM4SF1 TM4SF19 TMBIM1 TMC6 TMEM119 TMEM131L TMEM204 TMEM26 TMEM38A TMEM38B TMT1B TMTC1 TNFAIP3 TNFSF4 TOM1L1 TOP2A TPX2 TRABD2A TRAF1 TREH TRIB1 TRIM46 TRIP13 TSPAN10 TSPAN13 TTC39A TTK TTYH3 TUB TUBA4A TUBE1 TXNDC16 UAP1L1 UBE2C UBE2T UNC5B UPP1 UTP25 VAMP8 VAT1L VCAN VDR VSIG10 VSIG8 WDHD1 WDR17 WDR62 WIPF1 WNT2 WNT9A XG ZNF365 ZNF367 ZNF385D ZNF664 ZNF724 ZNF775 ZNF860 ZNF90
Column: 13287_2026_5149_MOESM3_ESM.xlsx-SFM_FCM_P5-Supplementary_table_S3-03_DEGs_between_SFM_and_FCM_FC_2_or_-2_FDR_0_05_passage_5

Genes (758): ABCA1 ABCA6 ABCA8 ABCA9 ABI3 ACKR3 ACOT11 ACOT7 ADAM12 ADAM33 ADAMTS1 ADAMTS12 ADAMTS15 ADAMTS5 ADAMTS6 ADAMTS8 ADGRB2 ADGRE5 ADIRF ADRA1D AEBP1 AFAP1L1 AGRN AKR1C3 ALCAM ALDH5A1 AMPD3 ANKRD6 ANLN ANPEP APOBEC3B APOD AQP3 ARHGAP9 ARHGEF3 ARHGEF39 ARMC12 ARSJ ASIC1 ASPHD1 ASPM ASPN ATAD2 ATOH8 AURKA AURKB AXIN2 BAIAP2L2 BAMBI BARD1 BARX1 BATF3 BCL2 BCOR BEAN1 BEX1 BEX2 BHLHE41 BIRC5 BLM BMP1 BMP4 BMPR1B BPI BRCA1 BRI3 BRIP1 BUB1 BUB1B C1S C3orf52 CA11 CA12 CABLES1 CACNA1A CAMK2N1 CARNS1 CATSPERE CCBE1 CCDC150 CCDC159 CCDC180 CCDC190 CCDC78 CCDC80 CCDC9B CCK CCNA2 CCNB1 CCNB2 CCND2 CCNE1 CCNE2 CCNF CCNYL1 CD101 CD7 CDC20 CDC25C CDC45 CDC6 CDCA2 CDCA3 CDCA5 CDCA8 CDHR3 CDK1 CDK2 CDKL2 CDKN3 CDO1 CDT1 CELSR1 CENPA CENPE CENPF CENPI CENPK CENPM CENPW CEP55 CERS1 CERS4 CFAP44 CHAF1A CHDH CHN1 CHRD CHRDL1 CHTF18 CIP2A CKAP2 CKAP2L CKMT2 CKS2 CLDN11 CLDN14 CLEC11A CLMN CLN6 CLSPN CLU COL12A1 COL18A1 COL1A1 COL1A2 COL21A1 COL28A1 COL3A1 COL5A1 COL5A2 COL6A1 COL6A2 COL6A3 COL6A6 COL7A1 COL9A2 COLEC12 CRABP2 CRYAB CSPG4 CST1 CSTA CTHRC1 CTPS1 CTSS CYFIP2 CYP19A1 CYP3A5 CYSTM1 DAAM2 DAB2IP DAW1 DBF4 DBF4B DBX2 DCST1 DDIAS DENND2A DEPDC1 DEPDC1B DGAT2 DGKE DHFR DIAPH3 DIRAS1 DISP2 DLGAP5 DMC1 DNA2 DNAJC9 DNALI1 DNM1 DOCK2 DOCK4 DPF3 DPY19L2 DPYSL3 DRC11 DTL DUSP10 DUSP5 DYNC1I1 DYSF E2F1 E2F8 EDN1 EFHC1 ELFN1 ELFN2 ELOVL2 EME1 EMILIN2 EMP2 ENDOD1 ENOX1 ENPP2 EPDR1 EPHB3 EPHB6 EPOR ERCC6L ESCO2 ESPL1 ETS1 EVL EXO1 EXTL1 EYS EZH2 F2RL1 FABP4 FAM111B FAM117A FAM124A FAM149A FAM151A FAM20A FAM227A FAM227B FAM89A FANCA FANCD2 FANCE FANCI FBLN7 FBN1 FBXL13 FBXO5 FEN1 FER1L6 FGD4 FGF13 FGF5 FHDC1 FIBIN FIGNL1 FKBP11 FKBP7 FMN2 FOLR3 FOSL1 FOXC2 FOXM1 FOXP2 FRMPD3 FST FUCA1 FZD5 GABRE GALNT16 GAS2L3 GAS7 GCA GCNT4 GDF1 GDPD3 GFPT2 GINS1 GINS2 GINS3 GINS4 GK GKAP1 GLRB GLT8D2 GMNN GNPDA1 GOLGA8O GPC4 GPR19 GPR3 GPRC5B GRAMD1B GREB1 GREM2 GRIN2C GRK5 GTSE1 GXYLT2 H2AX HAAO HACD1 HAGHL HAS2 HASPIN HAUS8 HDAC9 HECW2 HELLS HGF HHIP HIC1 HJURP HMGA2 HMGB2 HMMR HMOX1 HOXB2 HOXB5 HSD17B14 HSPB2 HSPB8 HTRA3 ICAM1 ID1 IGDCC4 IGFBP7 IGSF3 IL16 IL17RD IL1B IL20RA IL20RB IL22RA1 IL6R IL7R INAFM2 INCENP ITGA3 ITM2C JAG2 JAM2 KCNA1 KCNAB1 KCNB1 KCNJ8 KCNK2 KCNMA1 KCP KCTD15 KCTD20 KIF11 KIF14 KIF17 KIF18A KIF18B KIF20A KIF20B KIF22 KIF23 KIF24 KIF26B KIF2C KIF4A KIF5A KIT KLF5 KLHL13 KNL1 KNSTRN KNTC1 KPNA2 KRT19 KSR1 LACTB LAMA1 LAMA5 LAPTM5 LARGE1 LEPR LIG1 LIMD2 LIPE LMNB1 LMNB2 LOC102723553 LOC124904409 LOC124904583 LOC124905050 LOX LOXL1 LRP1 LRRC17 LTBP1 LTBP2 LTBP4 LXN LY6K LYN MAB21L1 MAD2L1 MAGEE1 MAML3 MAMLD1 MAMSTR MAN1A1 MAN1C1 MAOB MAP1LC3C MAP2K3 MAP3K14 MAP3K5 MAP6 MAPK8IP3 MAPKAPK3 MARCHF3 MASTL MCHR1 MCM10 MCM2 MCM3 MCM4 MCM5 MCM7 MEGF10 MEGF6 MELK METRN MFAP4 MGP MID2 MKI67 MLPH MMP15 MMP17 MMS22L MND1 MOXD1 MRC2 MSRA MT1G MTFR2 MXD3 MXD4 MYBL1 MYBL2 MYEF2 MYLK MYOM3 MYPN NABP1 NAP1L3 NAV2 NCALD NCAPG NCAPG2 NCAPH NCEH1 NCF2 NCOA3 NDC80 NEIL3 NEK10 NEK2 NFASC NIBAN1 NNMT NPTXR NR0B1 NR3C2 NRIP3 NRP2 NRROS NRXN2 NT5M NTM NTRK1 NTSR1 NUDT14 NUF2 NUSAP1 NYAP1 NYNRIN OIP5 OLFML2A ORC1 ORC6 OVGP1 OXCT1 P2RX4 P3H1 PAFAH1B3 PALM2AKAP2 PAMR1 PAQR4 PBK PCBP3 PCDH12 PCOLCE PDCD1LG2 PDE3A PDE7A PDE7B PDGFRL PDLIM3 PECAM1 PGAP4 PHACTR2 PHETA2 PIK3C2B PIMREG PIP4K2C PITPNM3 PKD1L3 PKMYT1 PLA2G6 PLA2R1 PLAAT3 PLAT PLCG2 PLEKHB1 PLEKHB2 PLEKHN1 PLIN4 PLK1 PLK4 PLPPR4 PLSCR4 PLTP PM20D2 PNMA8A POC1A POC1B-GALNT4 PODXL POLA1 POLA2 POLE2 POLQ POSTN PPFIA4 PPIC PPL PPP1R13B PPP1R26 PRC1 PRG4 PRICKLE1 PRPS1 PRR11 PRR19 PSG5 PSMC3IP PSRC1 PTCHD4 PTGFR PTGIR PTGIS PTGS1 PTGS2 PTPN13 PTPRB PTPRD PTTG1 PXDNL PXYLP1 PYCR1 RAB11FIP1 RACGAP1 RAD51 RAD51AP1 RAD54L RAI2 RANGAP1 RAPGEF3 RASGRP1 RASL11A RBM14 RECQL4 RELT RETSAT RFC3 RFC4 RGMA RGS2 RGS3 RHBDF2 RHBDL1 RHOF RHOJ RIN3 RIPOR3 RNASEH2A ROBO3 RPP25 RRAGD RRM1 RRM2 RUBCNL RUMY2 RUMY3 S1PR3 SACK1D SAP30 SAPCD2 SCARA5 SCG2 SCUBE2 SCUBE3 SDK1 SECTM1 SEL1L3 SEMA3C SEMA3E SEMA3F SERPINE2 SERPINF1 SFRP1 SGCD SGMS2 SGO1 SGO2 SH2D5 SH3PXD2A SH3TC2 SHCBP1 SHROOM3 SKA3 SLC12A8 SLC13A3 SLC16A13 SLC16A3 SLC1A2 SLC28A3 SLC29A1 SLC2A8 SLC43A3 SLC46A3 SLC4A7 SLC68A1 SLC6A15 SLC7A14 SLC8A1 SLC9A7 SMAD6 SMAD7 SNED1 SNTG2 SOCS2 SOD3 SORT1 SOX15 SPAG5 SPARC SPATA18 SPATA9 SPC24 SPHK1 SPIN3 SPOCD1 SPOCK1 SPRY4 SRPX2 ST3GAL5 ST3GAL6 ST6GALNAC3 ST8SIA1 STARD8 STBD1 STIL STK26 STMN1 STMN3 STX1B STX3 STXBP6 STYK1 SULF1 SUSD3 SUSD5 SYCP2 SYPL2 SYT14 SYT16 TACC3 TACSTD2 TBX18 TEC TENM4 TEX29 THBD THEM6 THPO THRB THY1 TICRR TIMELESS TIMP1 TIMP3 TK1 TLR4 TM4SF1 TMC6 TMEM255B TMEM26 TMPO TMSB15A TNFRSF19 TNFRSF1B TOMM34 TOP2A TPM1 TPX2 TRIL TRIP13 TRO TROAP TRPC4 TTK TUB TUBA4A TXNIP TYMS UAP1L1 UBE2C UBE2S UBE2T UPP1 UTP25 VAMP8 VCAN VRK1 VSIG10 VSIR WDHD1 WDR27 WDR62 WDR76 WEE1 WNK4 WNT11 WNT2 WNT2B WNT5A WNT9A XPNPEP2 ZDHHC23 ZEB1 ZNF296 ZNF367 ZNF385D ZNF415 ZNF439 ZNF713 ZNF726 ZNF888 ZWILCH ZWINT
Column: 13287_2026_5149_MOESM3_ESM.xlsx-SFM_FCM_P10-Supplementary_table_S3-06_DEGs_between_SFM_and_FCM_FC_2_or_-2_FDR_0_05_passage_10

Genes (511): ABCA1 ABCC9 ACOT11 ACOT7 ACSF2 ACVR2A ADAM33 ADAMTS6 ADGRE5 ADH1A ADHFE1 ADIRF ADORA2A AEBP1 AGRN AKR1B10 ALCAM ALDH5A1 AMT ANKRD34A ANKRD44 ANLN AP1S2 APBA1 APOBEC3B ARMC12 ARRDC4 ARSJ ASPDH ASPM ASPN ATF4 AURKA AUTS2 AVIL AXIN2 BAIAP2L2 BAMBI BARX1 BCL2 BCL2L11 BEX1 BEX2 BIRC5 BMP1 BMPR1B BUB1 BUB1B C11orf52 C1QTNF2 C1S CA11 CA12 CACNA1A CACNA2D1 CCBE1 CCDC150 CCDC159 CCDC180 CCDC184 CCDC80 CCDC81 CCDC9B CCL28 CCNA2 CCNB1 CCNB2 CCNF CD101 CDC20 CDC25C CDC45 CDCA2 CDCA3 CDCA5 CDCA8 CDK1 CDK2 CDKN3 CDO1 CDT1 CENPE CENPF CENPH CENPI CENPK CENPM CENPO CENPW CEP55 CERCAM CERS1 CERS4 CFAP44 CHAF1A CHN1 CHRDL1 CIP2A CKAP2 CKAP2L CKS2 CLDN18 CLK1 CLMB CNTNAP1 COL18A1 COL1A2 COL21A1 COL3A1 COL5A1 COL5A2 COL6A1 COL6A2 COL6A3 COL6A6 COL7A1 CRYAB CST3 CSTA CSTB CTSS CYP1B1 CYSTM1 DAAM2 DAB2IP DBF4 DBF4B DDX39A DEPDC1 DEPDC1B DGAT2 DGCR6 DHFR DHRS12 DHRS13 DIAPH3 DIRAS1 DISP2 DLGAP5 DMC1 DMGDH DNA2 DNAH3 DNAJC9 DNM1 DPYD DPYSL3 DRC11 DTYMK DUOX1 DUSP10 DYRK3 E2F1 E2F8 EBP EEPD1 EFEMP1 EFHC1 EFHD2 EMILIN2 ENO4 EPOR ERCC6L ESPL1 ETS1 ETV1 EVA1C EVL EXO1 FABP4 FAM117A FAM131C FAM13C FAM20A FANCD2 FANCE FANCI FAXC FBXL13 FGF5 FHDC1 FKBP10 FKBP7 FMO4 FOSL1 FOXC2 FOXM1 FUCA1 FYB1 FZD1 GALE GAS2L3 GATA6 GFRA2 GINS2 GINS3 GLRB GLT8D2 GNPDA1 GPC4 GPC6 GRAMD1B GTSE1 GXYLT2 H2AX H2AZ1 HACD1 HAPLN3 HELLS HGF HJURP HK1 HMCN1 HMGA2 HMGB2 HMGB3 HMMR HMOX1 HOXB2 HOXB3 HSD17B14 HSF4 HSPB2 HSPB8 IGDCC4 IL17RD IL1B INCENP ITGA10 ITGA3 ITM2C JMY JPT1 KCNJ8 KCNK2 KCNMA1 KCTD20 KIF11 KIF17 KIF20A KIF20B KIF22 KIF23 KIF24 KIF2C KIF4A KLHL13 KNL1 KNSTRN KPNA2 LACTB LAMA1 LARGE1 LDLRAD2 LIG1 LIPE LMNB1 LMNB2 LOC105377015 LOC124901225 LRRC8E LY6K MAB21L1 MAD2L1 MAFF MAGEE1 MAMSTR MAN1A1 MAN1C1 MAP2K3 MAP3K5 MAP6 MAPK8IP2 MAPKAPK3 MCM10 MCM2 MCM5 MEGF10 MEGF6 MELK METRN MGP MIS18BP1 MKI67 MMP15 MMP17 MND1 MRC2 MSRA MT1X MTFR2 MTHFD1 MYBL1 MYBL2 MYRF NABP1 NAV2 NCAPD2 NCAPG NCAPG2 NCAPH NCEH1 NCOA3 NDC80 NEB NEDD9 NEK10 NEK2 NEMP1 NFASC NHERF1 NID1 NINJ2 NNMT NPTXR NRROS NRXN2 NSD2 NT5M NUAK2 NUDT14 NUF2 NUSAP1 OIP5 ORC6 OXCT1 P2RX4 P3H1 P4HA2 PAFAH1B3 PAPPA2 PASK PBK PBX1 PCLAF PCOLCE2 PDCD1LG2 PDE2A PDE3A PDE4C PDE4D PFKFB4 PGAP4 PHETA2 PIMREG PIP4K2C PIWIL4 PKMYT1 PLAAT3 PLCG2 PLEKHB2 PLEKHO1 PLK1 PLPPR4 PLTP PLXNB3 PNMA8A POC1A POLQ PPARG PPFIA4 PPIC PPIL6 PPP1R26 PPP1R9A PPP2R2B PRC1 PRR11 PRR19 PSRC1 PTCHD4 PTGFR PTGIR PTGIS PTMA PTPN13 PTTG1 PXYLP1 PYDC5 RAB11FIP1 RACGAP1 RAD51AP1 RAD54L RAI2 RANGAP1 RAPGEF4 RASGEF1A RASL11A RASSF2 RBL1 RCN3 RELT RFC3 RFTN2 RGPD1 RHBDF2 RHOBTB3 RIN3 RNASEH2A RPS6KL1 RRAGD RRM1 RUMY3 SACK1D SACK1G SANBR SAP30 SAXO2 SCUBE3 SDK1 SEL1L3 SEMA3E SERPINE2 SERPINF1 SERPING1 SGCD SGMS2 SGO2 SH2D5 SH3PXD2A SHCBP1 SHROOM3 SIAE SLC16A13 SLC25A10 SLC25A27 SLC28A3 SLC29A1 SLC43A3 SLC44A1 SLC46A3 SLC4A8 SLC68A1 SMC2 SNED1 SORT1 SPAG5 SPARC SPC24 SPHK1 SPOCD1 SPRY1 SPRY2 SPRY4 ST3GAL6 ST6GALNAC3 STAP2 STARD8 STBD1 STK26 STMN1 SULT1C2 SUSD5 SV2A SYPL2 SYT14 TACC3 TCF7 TDRD6 TDRP TENM4 TENT5A THRB THY1 TICRR TIMELESS TIMP1 TK1 TNFRSF19 TOMM34 TOP2A TPX2 TRAIP TRIP13 TRPC4 TRPV1 TTC39A TTK TTYH2 TUBA4A TUBB4B TUBG1 TUFT1 TXNIP TYMS UAP1L1 UBAP1L UBE2C UBE2S UPP1 USP51 UTP25 VASH1 VCAN VMO1 VRK1 WDHD1 WDR62 WDR76 WNK4 WNT2B YJEFN3 ZDHHC12 ZEB1 ZFYVE28 ZMAT3 ZNF367 ZNF572 ZNF695 ZWINT ZYG11A
Column: 13287_2026_5149_MOESM3_ESM.xlsx-SFM_FCM_P15-Supplementary_table_S3-09_DEGs_between_SFM_and_FCM_FC_2_or_-2_FDR_0_05_passage_15

Paper: PMC13637216
